Paper: PMC11103698
Source: Rummagene, which extracts columns of genes from supplementary tables. Genes are given as human symbols even where the study used another organism, and not in the table's order.

Column: jp4c00937_si_001.pdf-0-Page
Genes (7): RPS25, RPS15, RPS18, HTR1E, RPS26, RPS28, RPS13
